Paper: PMC6952391
Gene lists read by software from the paper's tables and supplementary files (Rummagene). Names were converted to human gene symbols, whatever the organism studied; row order is not kept.

Column: 41467_2019_13965_MOESM4_ESM.xlsx-Primary_screen-gene
Caption: in A549-Cas9 cells using the well-established AVANA4 lentivirus library34, which encodes 74,700 sgRNAs targeting **1**  Supplementary Data 1
Genes (41): DBR1, ATP6V0B, VMA22, SRP14, COPA, BCL2L1, YKT6, SLC35A1, ATP6V1G1, ATP6AP1, ATP6V1C1, ATP6V0C, VMA12, TNFAIP3, SRPRB, WDR7, EEF2, SCAP, COG4, COG3, RABGGTB, SAP30BP, ATP6V1F, TPR, GGPS1, MCM3AP, ATP6V1H, COPG1, CMAS, SRP54, ATP6V1E1, ATP6V1A, ATP6V1B2, TRAPPC8, NUDT21, TRAPPC4, PCID2, DPAGT1, ATP6AP2, TRAPPC3, PREB

Column: 41467_2019_13965_MOESM6_ESM.xlsx-Sheet1-CRISPR_screen_hits
Caption: (77/121 hits) overlapped with those from previous RNAi screens and proteomics studies (Supplementary Data **3**)  Supplementary Data 3
Genes (119): NSF, ANKLE2, COG4, COG3, HAUS8, ATP6V1H, SRP14, CMTR1, AARS1, COPG1, SLC39A7, TUBGCP2, SMARCB1, ATP6V1C1, TRAPPC8, POLR3H, EIF2B4, SEZ6L, PCID2, EEF2, TRAPPC5, TTC27, SNX18, ATP6V0C, TRAPPC1, ATP6V1A, PAXBP1, TRAPPC11, TRAPPC3, AFG3L2, SYS1, TMEM258, ALG2, WDR7, ATP6V1D, NCBP2, SOCS3, NUP153, RABGGTB, RNASEK, PREB, RABGGTA, SCFD1, RPN1, VMA12, ATP6V1F, EXOC2, TRAPPC4, MCM3AP, VMA22, ATP6V1B2, DYRK1A, PLA2G10, NXF1, FAM25A, TMEM38A, ATP6V0D1, COG1, BRF2, SRRT, GOSR2, ATP6V0B, CSE1L, COPA, RCC1, RPL6, ATP6AP1, ATP6V1E1, SFPQ, RRP12, SFSWAP, BET1, SRP19, RPLP0, SART3, COG2, NUP85, ENY2, NUDT21, SEC13, POLE2, VPS13D, SCRT1, RPN2, MBTPS1, POP7, ATP6AP2, YKT6, COG8, PLLP, SPCS3, DAD1, CCT4, EXOC4, SRPRB, PKD1, VPS54, TOP2A, SRP9, VHL, CDK1, DBR1, SRP54, MYH9, POLR1F, CHMP6, RARS2, DPAGT1, ACTB, SLC35A1, SCAP, GGPS1, EXOC3, ATP6V1G1, TPR, TBP, SEC16A, ZSCAN20, POLR3A

Column: 41467_2019_13965_MOESM6_ESM.xlsx-Sheet1-RNAi
Caption: (77/121 hits) overlapped with those from previous RNAi screens and proteomics studies (Supplementary Data **3**)  Supplementary Data 3
Genes (71): ATP6V1B2, TOP2A, MYH9, RNASEK, SEZ6L, NXF1, POLR1F, SRPRB, ATP6V1E1, VPS54, SRP14, ATP6V1H, SART3, RCC1, TMEM258, SCRT1, NSF, ATP6V1C1, POLR3H, SFPQ, COPA, POLR3A, POLE2, ATP6V1A, SLC35A1, MCM3AP, SEC13, CCT4, ATP6AP2, GGPS1, RABGGTB, SFSWAP, NUP153, PKD1, COG2, RARS2, PCID2, AFG3L2, RPL6, ATP6V1D, TRAPPC5, CHMP6, ATP6AP1, RRP12, CSE1L, ENY2, DYRK1A, ATP6V1G1, PREB, GOSR2, COG3, NUP85, NUDT21, COPG1, ATP6V0D1, CDK1, MBTPS1, SLC39A7, ATP6V1F, TRAPPC3, ATP6V0C, SRP9, SMARCB1, SRP54, TPR, TRAPPC4, ACTB, RPLP0, DAD1, ATP6V0B, ZSCAN20

Column: 41467_2019_13965_MOESM6_ESM.xlsx-Sheet1-Proteomics
Caption: (77/121 hits) overlapped with those from previous RNAi screens and proteomics studies (Supplementary Data **3**)  Supplementary Data 3
Genes (48): ACTB, COG4, SART3, SRRT, DAD1, EIF2B4, YKT6, SRPRB, EEF2, ENY2, COG2, AFG3L2, TRAPPC5, ATP6V1H, NUP153, COG3, TOP2A, DYRK1A, RARS2, PCID2, RPN1, SRP14, NCBP2, NSF, ATP6V1A, AARS1, NUP85, PREB, RPL6, SLC39A7, NUDT21, CHMP6, RPN2, CDK1, SRP9, TRAPPC4, CSE1L, SFPQ, TUBGCP2, RPLP0, SEC16A, TRAPPC3, SRP54, COG8, NXF1, TMEM258, ATP6V1D, CCT4

Column: 41467_2019_13965_MOESM6_ESM.xlsx-Sheet1-Han_J_et_al
Caption: (77/121 hits) overlapped with those from previous RNAi screens and proteomics studies (Supplementary Data **3**)  Supplementary Data 3
Genes (14): WDR7, ATP6AP2, ATP6V1G1, ATP6AP1, SOCS3, VMA12, ATP6V0C, SLC35A1, EXOC4, ATP6V1H, VMA22, ATP6V1B2, RABGGTA, ATP6V0B

Column: 41467_2019_13965_MOESM6_ESM.xlsx-Sheet1-Unique_hits
Caption: (77/121 hits) overlapped with those from previous RNAi screens and proteomics studies (Supplementary Data **3**)  Supplementary Data 3
Genes (30): TBP, SNX18, TTC27, VPS13D, TMEM38A, PLA2G10, TRAPPC1, SYS1, TRAPPC11, ANKLE2, PAXBP1, DPAGT1, SCAP, BET1, EXOC3, CMTR1, VHL, SPCS3, EXOC2, ALG2, POP7, SCFD1, PLLP, DBR1, SRP19, HAUS8, FAM25A, COG1, BRF2, TRAPPC8
